Paper: PMC9691960
Source: Rummagene, which extracts columns of genes from supplementary tables. Genes are given as human symbols even where the study used another organism, and not in the table's order.

Column: fphys-13-1066455.nxml--Target
Caption: THC. A comparison of the key targets between CBD and CBG is provided in **Table 1**  Comparison of a list of key receptors and ion channel targets between CBD and CBG. See (Almeida and Devi, 2020; Ghovanloo and Ruben, 2021; Nachnani et al., 2021) for more extensive reviews of these targetsCB1CB2GPR55NavTRPA1TRPV1TRPV2TRPV3TRPV4TRPM8Kv7Kv2.1CavBiomembrane
Genes (10): CNR1, CNR2, GPR55, KCNB1, TRPA1, TRPM8, TRPV1, TRPV2, TRPV3, TRPV4
